Paper: PMC2823842
Gene lists read by software from the paper's tables and supplementary files (Rummagene). Names were converted to human gene symbols, whatever the organism studied; row order is not kept.

Column: v1.xml-Table_1-CC_Name
Genes (23): CCL11, CCL17, CCL18, CCL19, CCL2, CCL20, CCL21, CCL3, CCL4, CCL5, CCL7, CX3CL1, CXCL1, CXCL10, CXCL11, CXCL14, CXCL16, CXCL2, CXCL3, CXCL5, CXCL8, CXCL9, PF4

Column: v1.xml-Table_1-OtherNames
Genes (7): CCL17, CCL19, CCL20, CCL21, CXCL16, CXCL3, CXCL5

Column: v1.xml-Table_1-Receptors
Genes (8): CCR3, CCR4, CCR5, CCR6, CCR7, CX3CR1, CXCR3, CXCR6
